Paper: PMC3766266 (part 37 of 105)
Gene lists read by software from the paper's tables and supplementary files (Rummagene). Names were converted to human gene symbols, whatever the organism studied; row order is not kept.

Column: 1476-4598-12-70-S6.xlsx-c2_all_v3_1_symbols_7ARACNE_FAe-Unnamed_64
Genes (1452): A4GALT, AAAS, AADAT, AATF, ABCB7, ABCB8, ABCC9, ABCG2, ABHD4, ABHD5, ABI2, ABL1, ACADM, ACAT2, ACKR3, ACOX1, ACSF2, ACSM3, ACTB, ACTG2, ACTR3, ADA, ADAMTS1, ADAR, ADCY1, ADCY3, ADCY6, ADD3, ADGRE1, ADH1B, ADM, ADRA2B, ADRB3, AFF1, AGER, AGPAT5, AGRN, AHCY, AHDC1, AHNAK, AK2, AK4, AKAP8L, AKR1C2, AKT1S1, ALAD, ALCAM, ALDH1A3, ALDH3B1, ALDH9A1, ALDOA, ALG12, ALOX5, ALOXE3, ALPP, ANAPC5, ANKRD1, ANKRD11, ANXA11, ANXA8L1, AOC3, AOPEP, AP5Z1, APBB1, APBB1IP, APBB2, APEX1, APH1B, APOBEC3B, AQP4, ARCN1, AREG, ARF6, ARHGAP25, ARHGAP9, ARHGEF10, ARHGEF28, ARHGEF5, ARID1A, ARL5B, ARL6IP1, ARPC3, ARRDC4, ARSF, ARX, ASIP, ASNS, ASRGL1, ASTN2, ATF1, ATF4, ATP12A, ATP5MC1, ATP5MC3, ATP5ME, ATP5PB, ATP5PD, ATP6V0B, ATP6V1B2, ATP7B, ATRAID, AUTS2, AVL9, B3GALT4, BACE1, BAHCC1, BAHD1, BAIAP2, BAZ1A, BBX, BCR, BDKRB2, BHLHE40, BIRC3, BLVRB, BMI1, BMP1, BMP2, BMP3, BOLA1, BOLA3, BPIFC, BPTF, BRCA1, BRCA2, BRD2, BRD3, BRIP1, BRS3, BTBD3, BTG2, BTRC, BUB1, BUB1B, BZW1, C12orf60, C1QA, C1QB, C1S, C3, C3orf70, C4BPA, C4orf46, C5orf24, C6, C6orf58, C6orf62, C8B, CAB39, CACNA1G, CACNA1I, CACNG2, CACNG3, CALCR, CALM1, CALR, CAMK2B, CAMKK1, CAPG, CAPN6, CAPS2, CASP2, CASP5, CASP7, CASP8, CASP8AP2, CAST, CAT, CATIP, CATSPER3, CAV1, CBS, CC2D1A, CCDC198, CCDC91, CCDC9B, CCL2, CCL22, CCL24, CCL25, CCL3, CCL5, CCL8, CCN1, CCN2, CCN5, CCNA2, CCNB1, CCNB2, CCND1, CCND2, CCNE1, CCNG1, CCNI, CCR5, CCR9, CCS, CCT6A, CD151, CD1B, CD24, CD274, CD38, CD40, CD44, CD47, CD6, CD69, CD74, CD8A, CD8B, CDC20, CDC25B, CDC42, CDC42EP2, CDCA5, CDCA8, CDH11, CDH17, CDH6, CDIPT, CDK1, CDK9, CDKN1A, CDKN1C, CDO1, CDS1, CEBPD, CELF6, CEP112, CEP135, CEP55, CEP70, CEP97, CFAP126, CFAP210, CFDP1, CFLAR, CHAF1A, CHCHD6, CHKA, CHMP2B, CHPF2, CHST1, CHST7, CIRBP, CISD1, CKLF, CLCA4, CLCN4, CLDN15, CLDN2, CLIC4, CLIC6, CLPTM1, CLTB, CNBP, CNOT1, CNOT10, COCH, COL11A2, COL1A2, COL21A1, COL22A1, COL27A1, COL4A6, COL6A1, COLEC12, CORO2A, COX8A, COXFA4, CP, CPD, CPM, CPOX, CREG1, CRIP2, CRTAC1, CSDC2, CSF1, CSF1R, CSNK1A1, CSRP1, CSRP2, CSTB, CTNNA1, CTNNB1, CTNND1, CTSH, CUBN, CX3CL1, CXADR, CXCL1, CXCL10, CXCL12, CXCL16, CXCL2, CXCL8, CXCR4, CXXC1, CXXC5, CYB5A, CYC1, CYCS, CYP11B2, CYP17A1, CYP2J2, CYP4A11, CYP4F11, CYP4F2, CYRIA, DAB2, DAD1, DAP, DCK, DDIT3, DDR1, DDX10, DDX17, DDX19A, DDX19B, DDX39A, DEFB113, DEK, DENND5B, DEPDC1B, DESI1, DHCR24, DHCR7, DHDDS, DIABLO, DIP2A, DIPK1A, DLG5, DLGAP5, DMAC2, DMXL1, DNAJA1, DNAJB4, DNAJC15, DNAJC21, DNAJC27, DNAJC9, DNTT, DNTTIP1, DOCK1, DOCK3, DOK2, DOLK, DPP8, DPY19L1, DRAM1, DUSP3, DUSP6, DYNC1H1, DYNC1I1, DYNLRB1, DYNLT2B, DYNLT3, E2F3, E2F8, ECI2, ECT2, EDNRA, EEF1A1, EEF1D, EEF1E1, EEF2, EFCAB11, EFNA1, EFNA2, EGFR, EGR2, EI24, EIF2AK2, EIF2S1, EIF2S2, EIF4A3, EIF4B, EIF4EBP1, ELANE, ELAPOR2, ELMOD2, ELOVL6, ELP3, EMC1, EMID1, EML1, EN2, ENC1, ENO1, EOMES, EPB41L3, EPHA1, EPHB2, EPN3, EPOR, EPS8, EPX, ERAP1, ERAS, ERBB3, EREG, ESR1, ETS1, ETV2, EVI2A, EXOSC4, EZR, F11R, F2, F2R, F3, FAAP100, FADS3, FAM107B, FAM114A1, FAM13A, FAM149A, FAM181B, FAM20C, FAM234B, FAM78A, FAM81A, FANCC, FARSA, FASTKD1, FAT3, FAU, FBRSL1, FBXO5, FCER1G, FCGR2B, FDFT1, FDXR, FEN1, FERMT2, FGD4, FGF7, FGF8, FGF9, FGFR1, FGFR3, FGG, FKBP10, FKBP11, FLNC, FMO5, FN1, FOLH1, FOS, FOSL1, FOSL2, FOXE1, FOXK2, FRY, FRZB, FST, FSTL1, FURIN, FUT8, FXR1, FXYD5, FZD1, GABRA3, GABRP, GADD45G, GALR1, GAS1, GAS7, GBP2, GBP6, GCH1, GCKR, GDF6, GDI1, GFI1, GGCX, GGT5, GHITM, GID4, GINS2, GINS3, GJA1, GJB2, GLRA3, GLS, GLTP, GLUL, GLYR1, GMFB, GMPS, GNA13, GNA15, GNAI1, GNAS, GNAT2, GNB1, GNG11, GNG13, GNG3, GNG7, GNRH1, GOLGB1, GOPC, GOT1, GPC6, GPD1, GPNMB, GPR87, GPRC5A, GPT, GPX3, GPX8, GREM1, GRK5, GRN, GRP, GSAP, GSDMD, GSTM1, GSTO1, GTF2A1, GTF2A2, GTF2H1, GTF2IRD1, GTF3A, GUCY1A1, GULP1, H1-0, H2AC11, H2AC15, H2AJ, H3-3B, H3C1, H3C11, H3C6, H3C7, H4C3, H4C4, H6PD, HACD3, HADHA, HAGH, HAL, HAT1, HAVCR2, HBEGF, HCCS, HCFC1R1, HDAC4, HDAC7, HECTD4, HERC5, HIPK1, HIVEP1, HIVEP2, HLA-C, HLA-DPB1, HLA-DQA2, HLA-DRA, HLA-DRB5, HLA-E, HLA-F, HLX, HMBOX1, HMGB2, HMGCL, HMGCR, HNRNPH2, HNRNPU, HOXA4, HOXB13, HOXB5, HOXC5, HOXD11, HOXD3, HPSE, HPX, HRH2, HS3ST1, HSD17B13, HSD17B2, HSD3B7, HSF2, HSP90B1, HSPA6, HSPA8, HSPD1, HSPE1, HSPH1, HTR2A, HTR6, IARS1, ICAM3, ID2, IDO1, IFI16, IFI30, IFITM1, IFNA17, IFNA4, IFNAR1, IFNG, IFNK, IGF1, IGF2, IGFBP3, IGHMBP2, IGL, IL18, IL1R1, IL21R, IL2RA, IL2RB, IL2RG, IL6, IL6ST, ILF2, ILF3, INA, INHBB, INIP, INPP1, INPP5J, IRAK3, IRF1, IRF2, IRF2BPL, IRX1, ISG15, ISG20, ISL1, ITGAV, ITK, ITM2A, ITPRIPL2, JAM2, JCHAIN, JRKL, JUN, KANK2, KAT5, KCNAB1, KCNJ9, KCNK1, KCNK2, KCNMA1, KCNS3, KCTD12, KDM2B, KDM3A, KDM4B, KIAA1217, KIF11, KIF15, KIF21B, KIF5C, KIR2DL4, KLHDC7A, KLHL9, KLK7, KMT2A, KNL1, KPNA2, KRT13, KRT18, KRT35, KRT84, LAD1, LALBA, LAMA2, LAP3, LAPTM4A, LAPTM5, LDHA, LDLR, LEF1, LGALS1, LGALS12, LGALS3, LGALS3BP, LGALS8, LGMN, LGR5, LIG4, LLGL1, LMO2, LNPEP, LNX1, LNX2, LOX, LPXN, LRCH1, LRFN5, LRIG1, LRP1, LRP2BP, LRRC31, LRRK1, LTBP2, LY75, LYVE1, LYZ, M6PR, MAB21L3, MACO1, MAD2L1, MAFF, MAG, MAGEE2, MAOA, MAP2K1, MAP2K2, MAP3K11, MAP3K20, MAPK14, MAPK3, MAPK9, MAPT, MARCKS, MAX, MB, MBD4, MCAM, MCAT, MCL1, MCM7, MCTP1, MDFIC, MDH1, MDM2, MECOM, MED18, MED26, MEIS1, MELK, MEST, METRNL, METTL1, METTL9, MFAP4, MFAP5, MFGE8, MGST1, MGST3, MICB, MID1, MID1IP1, MKI67, MLLT1, MLLT3, MMGT1, MMP13, MMP9, MNT, MOSPD3, MPC2, MPO, MPST, MPV17, MPZL1, MRPL3, MRPL40, MRPL58, MRPS23, MSH6, MSN, MSX1, MTARC1, MTF2, MTFR2, MTHFD1, MTMR8, MTUS2, MTX2, MYB, MYC, MYCT1, MYH7, MYL11, MYL3, MYLK2, MYO7A, MYOM2, NAA10, NAA16, NAA25, NAGA, NAGS, NALF1, NAMPT, NAP1L1, NAPRT, NAV2, NBL1, NBPF11, NCBP2, NCKAP1L, NCOR2, NCS1, NDC80, NDFIP2, NDN, NDNF, NDRG1, NDUFA3, NDUFB3, NDUFB9, NDUFC1, NDUFS8, NDUFV1, NECTIN2, NEDD9, NEIL2, NELFCD, NEO1, NES, NEURL1, NFKB2, NFKBIA, NFX1, NHLH2, NIBAN1, NKX2-1, NLK, NLRP3, NMB, NMD3, NME4, NNMT, NNT, NOAZFP, NOG, NOP16, NOP56, NOTCH1, NPM1, NPTN, NPTX2, NPY1R, NQO1, NR2F1, NR4A1, NRG1, NRP2, NSFL1C, NSMAF, NT5C3A, NTM, NTRK1, NUP107, NUP50, NUPR1, OAZ3, OBSCN, OCA2, OCIAD1, ODC1, OFD1, OGN, ONECUT3, OR10G9, OR2T33, OR5I1, OR5P2, OR7D2, OR8I2, OR9G4, ORC6, OSCP1, OSGEPL1, OTC, OTUD5, OXLD1, OXTR, P2RX5, PABPC1, PACSIN3, PADI1, PADI4, PANK4, PARP1, PBLD, PCBP1, PCDHA6, PCDHB8, PCGF2, PCOLCE, PCOLCE2, PCSK6, PDE4D, PDE6H, PDGFRA, PDGFRB, PDPK1, PDX1, PDXK, PECAM1, PELI2, PEX11A, PEX26, PEX7, PFDN2, PFKP, PGAM1, PGAP2, PGAP6, PGR, PHACTR2, PHLDA1, PHLDA2, PHPT1, PHTF2, PI3, PIERCE1, PIEZO1, PIGP, PIH1D2, PIK3C2A, PIK3CA, PIK3CB, PIK3CD, PIK3R1, PIK3R2, PIK3R3, PIK3R5, PINX1, PIP4K2A, PITX2, PKM, PKP4, PLA2G2C, PLA2G3, PLA2G4C, PLAGL2, PLBD1, PLCB4, PLCG1, PLCXD1, PLD1, PLD3, PLEK, PLGLB2, PLIN4, PLPP5, PLXDC1, PLXNB2, PLXNC1, PLXND1, PNLIPRP1, PNMA8A, PNP, POLA1, POLD3, POLE, POLE2, POLR2E, POLR2H, POLR2J2, POLR3G, POP7, PORCN, POSTN, POU2AF1, POU4F1, PPARG, PPFIBP1, PPIC, PPID, PPIP5K2, PPL, PPM1B, PPM1G, PPP1R17, PPP1R26, PPP2CA, PPP2CB, PPP2R1B, PPP2R3B, PPP3CA, PPWD1, PRAME, PRDX5, PRELID3B, PRF1, PRKACB, PRKACG, PRKAR1A, PRKAR1B, PRKAR2B, PRKCA, PRMT8, PRNP, PRODH, PROP1, PRPF40A, PRUNE1, PRXL2C, PSAP, PSAT1, PSEN1, PSEN2, PSMA5, PSMA6, PSMB10, PSMB5, PSMB8, PSMC6, PSMD11, PSMD12, PSMD2, PSMD5, PSMD6, PSMD8, PSMD9, PSME2, PSME3, PSMF1, PTAFR, PTCH1, PTEN, PTGES3, PTGIS, PTGS2, PTHLH, PTN, PTPN1, PTPN11, PTPN3, PTPN7, PTPRCAP, PTPRE, PTPRF, PTPRO, PTX3, PURB, PVALB, PVR, PWWP3B, PXDN, PXN, PYCARD, PYCR1, PYY, QSOX1, RAB31, RAB6A, RAB9A, RAC1, RACGAP1, RAD21, RAD9A, RAET1E, RAMP1, RAP1B, RAPH1, RARA, RARG, RARRES2, RASA4, RASAL1, RASGRP1, RASSF7, RASSF8, RB1, RBBP7, RBBP9, RBL2, RBM14, RBM39, RBPJ, RBPMS, RBPMS2, RCN1, RECQL, REEP3, RELA, RGCC, RGS18, RHAG, RHBDF1, RHO, RHOA, RHOBTB3, RHOD, RHOJ, RHOV, RIN1, RMDN3, RNASE3, RNASE6, RND1, RND3, RNF135, RNF144B, RNF17, RNF19A, RNF7, RNPC3, ROCK2, RP9, RPAP1, RPL22, RPL27, RPL3, RPL32, RPL35A, RPL39, RPL41, RPL6, RPL9, RPLP0, RPLP1, RPN2, RPP38, RPS19, RPS20, RPS24, RPS26, RPS3A, RPS4Y1, RPS6KA1, RPS6KA5, RPS6KB2, RPTOR, RPUSD2, RRAGD, RRM1, RSPH4A, RSRC1, RSRP1, RUNDC3B, RUNX1T1, RUVBL1, RXRA, RYBP, S100A12, S100A13, S100A4, S100P, S1PR3, SAA1, SAE1, SAP18, SAR1A, SAT1, SBK1, SBNO2, SCAMP4, SCAND1, SCCPDH, SCD, SCGB3A1, SCN2B, SDC2, SDCBP2, SEC24A, SEC61A2, SEMA3D, SENP2, SEPHS1, SERBP1, SERINC5, SERPINA1, SERPINE2, SERPING1, SFN, SFRP1, SGK1, SHISAL2B, SHOC1, SIGIRR, SIM2, SIPA1L1, SIVA1, SIX3, SLA, SLAMF1, SLC12A2, SLC13A1, SLC16A1, SLC19A2, SLC1A3, SLC1A4, SLC22A11, SLC22A15, SLC25A20, SLC25A27, SLC25A37, SLC29A1, SLC2A10, SLC30A1, SLC30A10, SLC35A3, SLC35D1, SLC35E4, SLC39A6, SLC39A8, SLC5A8, SLC7A11, SLC7A14, SLC7A2, SMAD4, SMARCA1, SMARCD2, SMYD5, SNRPA, SNRPA1, SNRPB, SNRPB2, SNRPD2, SNRPG, SNTB2, SNX2, SOCS3, SOCS4, SOCS7, SOD2, SORL1, SORT1, SOS1, SOS2, SOX13, SP100, SPACA6, SPAG9, SPARC, SPATA45, SPECC1, SPHK1, SPINDOC, SPINK1, SPINK2, SPINK7, SPO11, SPOCK1, SPRED2, SPRR4, SRC, SRD5A2, SRGN, SRPX, SRSF3, SRSF5, SSB, SSBP3, SSTR2, ST3GAL6, ST7, ST8SIA6, STC1, STC2, STEAP4, STK17B, STRA6, STS, STT3A, STX18, STX5, STXBP5, SULT1A3, SVIL, SYK, SYNCRIP, TAC1, TAC3, TAF1, TAP1, TARDBP, TBC1D1, TBC1D30, TBC1D9, TBCD, TBL3, TCEA1, TCF23, TCF7, TCIM, TCL1B, TCOF1, TDO2, TEF, TEK, TENT5A, TERF2IP, TFF3, TFPT, TFRC, TGFA, TGFB1, TGFBR3, THBS1, THOC5, THRB, TIAM1, TIGAR, TIGD3, TIMELESS, TIMP3, TIPIN, TJP1, TK1, TLE3, TMED2, TMEM106B, TMEM132A, TMEM147, TMEM14A, TMEM158, TMEM263, TMEM35A, TMEM45A, TMEM79, TMPRSS11B, TMTC2, TNFAIP3, TNFAIP6, TNFAIP8, TNNC1, TNNT1, TNNT2, TNXB, TOB1, TOP1MT, TOP2A, TOPBP1, TP53AIP1, TP53I3, TPBG, TPD52L1, TPM3, TPR, TRA2B, TRAF3, TRAF3IP3, TRAF6, TRANK1, TRAPPC10, TRIM22, TRIM33, TRIM37, TRIO, TRIP13, TRMT1, TRMT2A, TRO, TRPC7, TRPS1, TRPV2, TSC2, TSC22D3, TSPAN5, TSPAN7, TSPAN8, TTC3, TTC8, TTK, TUBA3C, TUBA8, TUBB3, TUBB4A, TUBGCP3, TUG1, TWF1, TXNIP, TYRO3, UAP1, UBA52, UBE2C, UBE2D1, UBE2E1, UBE2Q1, UBE2QL1, UBE2S, UBE2T, UBE4B, UFSP2, UGCG, UGDH, UGT1A9, UGT2B17, UGT2B7, UNC5D, UPF1, UPP1, UQCC4, UQCR11, UQCRHL, UROD, USP15, UTP4, UTY, UXS1, VAMP3, VASP, VCAN, VCPIP1, VDAC1, VDAC2, VEZT, VHL, VIM, VMA22, VWF, WDR1, WDR11, WDR12, WDR75, WDR83, WNT5B, WNT7A, WNT8A, WT1, WWC3, WWOX, WWP1, XAB2, XIAP, XPO1, XRCC6, XYLT2, YME1L1, YY1, ZBTB6, ZCCHC3, ZDHHC24, ZFHX3, ZFYVE1, ZFYVE26, ZHX2, ZMIZ2, ZMYM1, ZNF114, ZNF197, ZNF211, ZNF221, ZNF292, ZNF343, ZNF395, ZNF415, ZNF449, ZNF45, ZNF532, ZNF560, ZNF600, ZNF766, ZNF777, ZNFX1, ZNRF3, ZSCAN21, ZSCAN31

Column: 1476-4598-12-70-S6.xlsx-c2_all_v3_1_symbols_7ARACNE_FAe-Unnamed_65
Genes (1460): AAK1, AARS1, AASS, ABAT, ABCC1, ABCC5, ABCD2, ABHD3, ABL1, ACAA2, ACBD3, ACBD4, ACE2, ACOT8, ACP1, ACSL1, ACSL5, ACSM1, ACTG1, ACTN1, ACTN2, ACTR3, ADAM19, ADAM23, ADAMDEC1, ADAMTS19, ADAMTS2, ADCY10, ADCY2, ADCY7, ADIPOQ, ADIRF, ADORA2B, ADRB1, ADRB2, ADRM1, ADSS2, AFG3L2, AGER, AGO2, AGPAT1, AGRN, AGTR2, AHCY, AIRE, AJUBA, AKAP10, AKR1C1, AKR1C2, ALCAM, ALDH3B2, ALDH6A1, AMMECR1, ANAPC5, ANAPC7, ANKRD28, ANKRD40, ANXA2R, ANXA3, ANXA4, ANXA5, ANXA6, AP1S2, AP1S3, AP2A1, APLP2, APOBR, APOC4, APP, AQP5, AR, ARAF, ARAP1, AREG, ARF1, ARF5, ARFGEF2, ARG1, ARHGAP15, ARHGEF12, ARHGEF3, ARHGEF40, ARL4C, ARL4D, ARMC8, ARMCX4, ARPP19, ARSI, ARVCF, ASAH1, ASAP1, ASNS, ASPM, ASPSCR1, ASS1, ASXL1, ATAD2, ATF2, ATF5, ATG5, ATL3, ATN1, ATOSB, ATOX1, ATP10B, ATP5F1A, ATP5F1E, ATP5MC2, ATP5ME, ATP5PB, ATP6AP2, ATP6V0A2, ATP6V0D2, ATP6V1E1, ATP8A1, AUH, AUP1, AURKA, AVPI1, AXL, B3GNT6, B4GALT3, B9D1, BACC1, BACH1, BBS4, BCAT2, BCL2, BCL2A1, BEX3, BHLHE40, BIRC2, BIRC5, BMAL2, BMP1, BMP4, BMPR1A, BNIP3, BOD1L1, BPHL, BRCA1, BRI3BP, BRMS1, BSPRY, BTG3, BUB1, BUB3, BZW2, C12orf76, C19orf18, C1R, C3orf52, C3orf70, C5AR1, C5orf34, C9orf153, CACNA1H, CADPS, CALD1, CALHM5, CALM2, CAMK2D, CAMKK2, CANX, CAPG, CAPN1, CAPN2, CAPN3, CARD10, CASP1, CASP10, CASP4, CAT, CAV1, CAVIN1, CBFB, CBR3, CCDC15, CCL2, CCN2, CCNA1, CCNB1, CCNB1IP1, CCNB2, CCND1, CCNE1, CCNF, CCNG1, CCNG2, CCNL2, CCNT2, CCPG1, CCR8, CCSAP, CD151, CD1E, CD24, CD300C, CD3D, CD55, CD72, CD8A, CD8B, CDA, CDC14A, CDC20, CDC23, CDC25B, CDC27, CDC42, CDC42EP4, CDC45, CDC5L, CDC6, CDC7, CDCA4, CDCP1, CDH24, CDH3, CDHR2, CDK1, CDK12, CDK14, CDK16, CDK4, CDK6, CDK7, CDKN1A, CDKN2A, CDO1, CDV3, CDYL2, CEACAM1, CEBPB, CECR2, CENPH, CEP164, CEP55, CEP57, CEP72, CEP76, CES1, CFAP251, CFD, CFL1, CHCHD4, CHD2, CHMP3, CHMP5, CHRNB4, CHST10, CHTF8, CIAO1, CIITA, CIRBP, CISD1, CIT, CITED1, CITED2, CLASP1, CLCC1, CLDN5, CLDN6, CLDN7, CLDN8, CLEC11A, CLEC7A, CLIC2, CLIC3, CLOCK, CLP1, CLTB, CNN3, CNOT6L, CNPY4, COL15A1, COL4A1, COL4A2, COL5A1, COL6A3, COLGALT1, COMMD1, COMMD4, CORO1A, CORO2A, COX8A, COXFA4, CP, CPED1, CPSF3, CPT2, CPVL, CRABP2, CREB1, CREM, CRIP2, CRISPLD1, CRISPLD2, CRKL, CRLF1, CROT, CRYAB, CSF3, CSGALNACT2, CSMD1, CSNK1D, CSNK1G2, CSRP3, CSTF2, CTDSPL, CTH, CTNNA2, CTNNA3, CTNNAL1, CTNNBL1, CTNND1, CUBN, CUL2, CUL5, CWC15, CX3CR1, CXCL1, CXCL8, CYB5A, CYB5R1, CYBC1, CYFIP2, CYP1B1, CYP26A1, CYP3A43, CYP7A1, CYP8B1, CZIB, DAAM1, DAG1, DARS1, DAZAP2, DCN, DCUN1D3, DCXR, DDIT3, DDIT4, DDR1, DDX41, DDX46, DDX6, DDX60, DEFB114, DEPTOR, DESI2, DHCR24, DHDH, DHRS12, DHX58, DICER1, DLG1, DLGAP4, DLGAP5, DLL1, DLX1, DNAI3, DNAJA3, DNAJB2, DNAJC15, DNAJC24, DNAJC9, DNASE1, DNASE2, DNER, DOCK6, DOK1, DONSON, DPCD, DPEP2, DPM1, DPP4, DPYD, DRAM2, DRD2, DRD3, DRG1, DSG2, DTWD1, DYNC1I2, DYNLT3, ECH1, ECI2, ECM1, ECT2, EDN1, EEF1E1, EEF2, EFNA5, EFR3A, EGR1, EGR3, EIF2AK1, EIF3J, EIF5A, ELL2, ELL3, ELOC, ELOVL5, EMCN, EMILIN2, EMP2, ENDOD1, ENO2, ENSA, ENTPD5, EP300, EPB41L2, EPHA3, EPHX2, EPO, EPPK1, ERGIC1, ERGIC2, ERI2, ESCO2, ESPL1, ESR1, ETV4, EVI2A, EXO1, EYA4, EZR, F11R, F13A1, F2R, F2RL1, FABP4, FAH, FAM114A2, FAM13B, FAM43A, FANCI, FAS, FBP1, FBXW10, FCGR2B, FCGR2C, FCHO2, FEM1C, FERMT2, FGF17, FGF23, FGF7, FGFR2, FGFR3, FGG, FGGY, FH, FITM1, FJX1, FKBP1A, FLT3LG, FN1, FNDC3A, FOLR2, FOSL2, FOXA1, FOXP3, FST, FSTL1, FTH1, FUS, FUT4, FXR1, FZD6, FZD7, G3BP1, GABPB1, GABRA4, GADD45A, GALM, GALNT6, GATA2, GATA4, GBP1, GCK, GCSAM, GEMIN2, GFRA1, GINS1, GINS3, GJA1, GJB3, GLCCI1, GLOD4, GLT8D1, GLUL, GNA14, GNAI1, GNAI2, GNAI3, GNAZ, GNB2, GNG10, GNG2, GNG4, GNLY, GNPAT, GNS, GOLGA3, GOLM1, GOLT1B, GOT2, GPA33, GPAA1, GPC3, GPC5, GPR139, GPR146, GPR149, GPR173, GPR18, GPR19, GPR27, GPR45, GPRC5C, GPRIN3, GPX3, GRPEL2, GRPR, GRWD1, GSE1, GSK3B, GSN, GTSE1, GUCA1B, GUCY1A1, GUK1, GZF1, GZMB, H1-0, H1-10, H2AC11, H2BC11, H2BC5, H3C11, H3C4, H3C8, H4C6, H4C8, HADHA, HADHB, HAUS6, HCFC1R1, HDAC2, HDAC4, HDLBP, HEATR5A, HECTD2, HELQ, HES1, HHIP, HIC1, HIC2, HIRA, HIVEP2, HIVEP3, HK2, HLA-B, HLA-DQA1, HLA-DRA, HLA-DRB1, HLF, HMGB2, HMGCR, HNRNPA0, HNRNPC, HNRNPD, HNRNPH3, HNRNPK, HOMER1, HOOK1, HOXA4, HOXA5, HOXA7, HOXB4, HOXB5, HPN, HRC, HS6ST3, HSD17B10, HSD17B11, HSD17B12, HSP90B1, HSPA6, HSPA8, HSPA9, HSPB1, HSPB2, HTR7, ICAM1, ID1, IDI1, IER3, IFI44, IFI6, IFIT3, IFIT5, IFITM1, IFNA2, IFNA21, IFNAR2, IFNGR1, IGF2BP3, IGFBP3, IGFBP5, IGFBP6, IGSF10, IKBKB, IL13RA2, IL17A, IL17F, IL1A, IL1RAP, IL1RN, IMPA2, INPP1, INPP5D, INSRR, IPCEF1, IPO7, IPO8, IQGAP1, IRF1, IRF4, IRF6, ISG15, ISG20, ISL1, ITGA5, ITGA6, ITGA7, ITGAL, ITGAM, ITGB6, ITGB7, ITGB8, ITIH3, IVD, JADE1, JAG1, JAG2, JAK1, JAM3, JCHAIN, JPH1, JUNB, JUND, JUP, KAZN, KCNE5, KCNF1, KCNK3, KCNN2, KCNN4, KDELR2, KHDRBS3, KHSRP, KIF13A, KIF1A, KIF1B, KIF22, KIF25, KIF3C, KITLG, KLF10, KLF4, KLF5, KLF9, KLK5, KRT17, KRT23, KRT38, KRT73, KSR1, KYAT3, KYNU, LALBA, LAMA3, LAMB3, LAMC3, LAMTOR1, LARP1B, LASP1, LBH, LCP1, LCP2, LDB1, LDHA, LEP, LEPROTL1, LGALS3BP, LGMN, LHCGR, LMAN1, LMBR1, LMBRD1, LMNB1, LMO7, LNPEP, LONP2, LOXL1, LPCAT1, LRP10, LRP2, LRRC15, LRRC58, LTC4S, LXN, LYN, LYZ, MAD1L1, MAF, MAL, MAN1C1, MAN2A2, MAOA, MAP2K1, MAP2K3, MAP3K5, MAPK1, MAPK10, MAPK9, MAPKAPK2, MARCHF3, MARCKS, MARK2, MASP1, MBNL1, MCAM, MCM2, MCM5, MCM6, MCUB, MDM2, MEAK7, MED24, MED27, MED9, MEF2D, MEP1A, MET, MFSD12, MIF, MIIP, MIS12, MLLT3, MLNR, MLPH, MMP10, MMP2, MMP3, MMP9, MNAT1, MOB2, MOXD1, MPP7, MPZL2, MRGPRF, MRPL17, MRPL19, MRPL47, MRPS16, MRPS24, MSH2, MST1, MSTO1, MT1H, MT1HL1, MTERF3, MTF2, MTHFD2, MTMR7, MTPAP, MTX1, MUC2, MYADM, MYBPC3, MYH10, MYH4, MYL4, MYL7, MYO9B, MYOG, MYOM2, NAA15, NAA40, NABP1, NAMPT, NAPSA, NAT16, NCAPG2, NCDN, NCF1, NCF2, NCOA4, NCOR1, NDUFA12, NDUFAB1, NDUFAF3, NDUFAF4, NDUFB4, NDUFV2, NEBL, NECTIN4, NEDD1, NEDD4L, NEFH, NEFM, NEK4, NET1, NFATC2IP, NFE2, NFIC, NFKB2, NFKBIL1, NFYC, NID1, NID2, NLE1, NME1, NME5, NOAZFP, NOD2, NOLC1, NOS3, NPM1, NPPB, NPR3, NPRL2, NPY1R, NR2F2, NR2F6, NR3C1, NRBP1, NREP, NRG4, NRN1, NRP1, NSD2, NT5C2, NT5E, NTRK1, NTRK2, NUDT4, NUDT7, NUP58, NUSAP1, NXN, OAS2, ODC1, ODF1, OFD1, OGN, OGT, OPLAH, OPTN, OR10H5, OR10S1, OR2D3, OR4S2, OR56B4, OR5P3, ORC3, ORC5, OSBPL11, OTOP3, P2RY14, P2RY4, P4HA2, P4HB, PA2G4, PABIR2, PADI4, PAEP, PAFAH2, PAIP1, PAK3, PALM2AKAP2, PAM, PAQR4, PARD6A, PARVB, PARVG, PCBP2, PCDH20, PCDH9, PCDHAC1, PCDHB15, PCK2, PCMTD1, PCNA, PDCD10, PDCD4, PDE1C, PDE4A, PDE4B, PDE7B, PDGFB, PDGFRA, PDIA3, PDLIM7, PDRG1, PDZD7, PELO, PFDN6, PFKP, PGAM2, PGAM5, PGRMC1, PHACTR3, PHB1, PHF2, PHGDH, PHOX2A, PI4KA, PIGR, PIK3CA, PIK3CB, PIK3CD, PIK3R1, PIK3R2, PIK3R3, PIK3R5, PIK3R6, PIM1, PIM2, PIP4K2A, PIR, PISD, PITPNB, PJA1, PKHD1, PLA2G2C, PLA2G3, PLD4, PLEC, PLG, PLK4, PLP1, PLTP, PMS1, PNRC2, PODXL, POGLUT1, POLD1, POLD2, POLD4, POLDIP2, POLR1D, POLR2F, POLR2H, POLR2I, POM121, PON1, POP7, POU5F1, POU5F2, PPARD, PPARGC1A, PPFIA4, PPIB, PPIF, PPME1, PPP1R12A, PPP1R9B, PPP2CB, PPP2R1A, PPP2R3A, PPP2R5D, PPP3CB, PQBP1, PRAME, PRCP, PRDM14, PRDM16, PRDM4, PRDX4, PRKACA, PRKAR1A, PRKAR1B, PRKAR2A, PRKCA, PRKCZ, PRKX, PROCR, PROX1, PRPF18, PRPS2, PRR11, PRRX2, PSMA1, PSMA2, PSMA7, PSMB10, PSMB4, PSMB8, PSMB9, PSMC1, PSMD1, PSMD10, PSMD12, PSMD13, PSMD3, PSMD6, PSMD7, PSMD9, PSMF1, PSTPIP2, PTEN, PTGIR, PTGR1, PTHLH, PTK2, PTK7, PTPMT1, PTPN11, PTPN12, PTPN2, PTPN6, PTPRE, PTPRO, PTTG1, PXDC1, PYCARD, PYGL, PYROXD2, QPRT, QSOX1, RAB11FIP1, RAB14, RAB22A, RAB3GAP2, RABAC1, RABIF, RACK1, RADX, RAF1, RAN, RANBP2, RAPGEF3, RARB, RARRES1, RARRES2, RASA1, RASSF5, RAX, RB1, RB1CC1, RBBP6, RBBP7, RBM15, RBM34, RBM38, RBMS1, RBMS3, RBPMS2, RCSD1, RELB, REN, RET, RFC2, RFX1, RGL1, RGS10, RGS19, RGS2, RHNO1, RHOBTB3, RHOU, RIGI, RIN2, RIOK3, RIPPLY3, RMND5A, RNASE11, RNASE2, RNASET2, RNF144B, RNF24, ROBO4, ROGDI, RPA1, RPA2, RPL10, RPL15, RPL30, RPL34, RPL36A, RPL37, RPL4, RPL7, RPL7A, RPLP0, RPLP2, RPN1, RPP14, RPP40, RPRM, RPS25, RPS27A, RPS6KA1, RPS6KA3, RPS6KA5, RPS6KB1, RRM1, RRP1, RRP1B, RTN1, RUNX1, RXYLT1, RYBP, S100A8, S100B, S100P, SAMD4A, SAMHD1, SBNO2, SCAF11, SCAF4, SCAMP2, SCD, SCG5, SCHIP1, SCN11A, SCN4A, SCO2, SCPEP1, SCYL3, SDC1, SDF4, SDHD, SDR9C7, SEC22B, SEC23A, SEC24C, SEC61A1, SEC62, SELENOP, SELL, SEMA4B, SEMA7A, SEPSECS, SERINC2, SERPINA7, SERPINB5, SERPINB9, SERPINE1, SERPING1, SERTAD4, SESN2, SESTD1, SF1, SF3B5, SGPL1, SHC1, SHC2, SHC3, SHD, SHH, SHISA9, SHROOM3, SIAH1, SIGMAR1, SIK1, SIN3A, SIRT3, SIX6, SLAMF7, SLAMF8, SLC12A2, SLC14A1, SLC16A2, SLC25A13, SLC29A1, SLC2A1, SLC30A8, SLC38A1, SLC38A4, SLC39A13, SLC39A8, SLC4A10, SLC67A1, SLC6A6, SLC6A8, SLC7A1, SLC8A2, SLC9A5, SLCO2B1, SLFN13, SMAD1, SMARCA5, SMC4, SMG1, SMIM14, SMNDC1, SMOC1, SNAP29, SNCB, SND1, SNORC, SNRPB2, SNRPD2, SNRPD3, SNRPN, SNX17, SOCS3, SOD1, SOD2, SOHLH2, SORBS1, SORCS3, SOS2, SOX18, SP1, SPARCL1, SPAST, SPATS2, SPEF2, SPICE1, SPIN1, SPINT1, SPOCK1, SPOPL, SPTBN1, SQSTM1, SRD5A2, SREK1IP1, SRF, SRGAP2, SRGAP3, SRGN, SRSF7, SRSF8, SSR3, ST18, ST3GAL6, ST6GAL1, ST8SIA2, STARD10, STAU2, STK38, STK4, STMN3, STX18, SULF1, SULT1A1, SUSD5, SUZ12, SV2C, SYAP1, SYBU, SYCP1, SYNE4, SYNGR3, SYNGR4, SYNPO2L, SYT11, SZT2, TAF1, TAF4, TAL1, TAPBPL, TAX1BP1, TBC1D31, TBC1D5, TBCB, TBL1X, TBL1XR1, TBP, TBX19, TCERG1, TCF7L1, TCF7L2, TCIM, TEF, TENT4A, TENT5A, TENT5B, TERF1, TFAP2A, TG, TGFB2, THEMIS2, THRB, THUMPD2, TIA1, TIGD5, TIMM10B, TIMM17A, TIRAP, TK1, TLCD3A, TLN1, TM6SF2, TM7SF3, TMC5, TMC6, TMCC2, TMED2, TMED3, TMEM131L, TMEM140, TMEM176A, TMEM187, TMEM237, TMEM242, TMEM245, TMEM259, TMEM50B, TMEM51, TMPO, TMSB10, TMTC3, TMX4, TNC, TNFAIP2, TNFAIP3, TNFRSF21, TNFSF10, TNIP3, TNNT2, TNS1, TNS4, TOMM70, TOP6BL, TRA2A, TRAF3IP3, TRAF5, TRAF6, TREH, TRIB3, TRIM11, TRIM2, TRIM21, TRIM23, TRIM29, TRIM37, TRIM38, TRIM47, TRIM62, TRIP11, TRIP13, TRNT1, TRPS1, TSC22D1, TSC22D2, TSHZ2, TSPAN18, TSPAN33, TSPAN5, TSR1, TSR3, TST, TTC39B, TTLL12, TUBA4A, TUBB, TUG1, TYR, TYRO3, U2SURP, UAP1, UBA52, UBA7, UBE2D1, UBE2E1, UBE2L3, UBE2N, UBE2NL, UBQLN2, UBR5, UBR7, UBXN2B, UCHL3, UCK2, UCN2, UCP2, UGT2B10, UGT2B15, UMPS, UNC119, UNG, UQCR11, USP33, UTP11, UTP18, VAMP2, VAMP3, VAV1, VCAM1, VDAC1, VDAC3, VEGFA, VIPR2, VNN1, VNN2, VRK1, VRK2, VSTM4, WASF1, WDR74, WDR76, WDR90, WEE1, WFDC1, WNT5A, WNT7B, WSB1, WT1, XAF1, XCL1, XDH, XIAP, XK, XPC, XPO1, XYLT1, YAP1, YBX1, YES1, YPEL5, YWHAQ, ZBED1, ZBTB18, ZBTB24, ZBTB7B, ZC3H15, ZCCHC9, ZFHX3, ZFYVE16, ZGRF1, ZIC1, ZIC2, ZIK1, ZMYND11, ZNF177, ZNF217, ZNF24, ZNF263, ZNF35, ZNF367, ZNF43, ZNF451, ZNF468, ZNF521, ZNF549, ZNF567, ZNF608, ZNF638, ZNF703, ZNF721, ZNF805, ZSCAN18, ZWILCH
